Paper: PMC5359669
Gene lists read by software from the paper's tables and supplementary files (Rummagene). Names were converted to human gene symbols, whatever the organism studied; row order is not kept.

Column: srep44807-s2.xls-hsa-miR-455-3p_target_gene_miR-Unnamed_3
Caption: Supplementary Table S1
Genes (133): ABCB1 ADCY1 ADIPOR1 AGO4 ANKS1A AP3M2 ARL10 ARL15 ARMC8 ASB1 BCL10 BRWD1 CCDC9B CD93 CDKL2 CENPO CLXN CNOT6 COLEC12 CSNK1A1 CUL3 DCAF7 DNAJB12 DNAJB14 EDNRA EID1 EIF4E ELF3 ESCO1 FAM124B FAM133A FBXO42 FIZ1 FOXE1 FZD10 GABRG2 GLCCI1 GNB5 GPAM GRAMD2B H2AZ1 HACD3 HCCS HERPUD1 HIF1AN HM13 IGFBP4 IGSF11 KAT2B KCNH8 KIF3A KLRG1 KPNA3 LENEP LPAR1 LRRC1 LRRC2 MAPKAP1 MFSD1 MKLN1 MOSPD1 MRPL35 MUC1 NADK2 NLGN4X NLN NOVA1 NPTX1 NR2F2 NSD3 NUP153 OPA3 PABIR2 PACC1 PAQR8 PERP PHKB PIGA PLA2G15 PLCB2 POU4F1 PPP1R15B PPP2R2A PRELID2 PRKAB2 PRKD3 PROSER2 PTPRR PYROXD2 RAPH1 RARB RETREG1 RPL37 RTN3 RTN4 SAR1A SCG3 SEMA3G SERPINB8 SHOC2 SHOX2 SIRT1 SLC1A2 SLC25A24 SLC26A2 SLC35F1 SLC39A14 SMAD2 SMG1 SNED1 SNX2 SS18 STAU2 SUCLA2 SUSD6 SUV39H1 SVIL TMED7 TMEFF1 TPRG1 TRIM36 TSPAN18 TYW1 VEGFC VPS13A WDR26 XDH ZBTB18 ZCCHC10 ZFYVE16 ZNF562 ZNF621 ZNF667
